Gene lists read by software from the paper's tables and supplementary files (Rummagene). Names were converted to human gene symbols, whatever the organism studied; row order is not kept.

Genes (369): STK10, HUWE1, POTEJ, ITPR3, CCDC61, RASAL3, SRSF9, POSTN, CAVIN1, EEF1A2, PRKD1, SPATA18, ETS1, CLIP2, PLCE1, PNPLA2, KAZN, PGAM2, PRRC2B, PPP1R3D, TOMM70, BCAR1, PLEKHM3, TES, SLC4A4, NOP2, MAPK1, ALDH7A1, DYRK4, POTEI, IGF1R, CCDC88A, SYNE2, GAREM1, SHC1, KIRREL3, LARP7, PTOV1, HNRNPD, ROCK2, CAMKK2, KSR1, LCK, WASL, EMILIN2, FOXK1, ARHGAP42, SACK1B, STK11IP, IQGAP1, SPTLC1, SEMA6A, CEP131, MTMR4, AKR1B1, AXL, NEDD4L, MINK1, DNAH9, HCK, RANBP1, DYRK2, PGRMC2, MAST2, EPHA7, FRS2, PYGL, RETREG2, PIKFYVE, KCNRG, SLC12A6, ASAP2, PHLDB1, ANKRD2, WDR1, HSPH1, TGFBRAP1, FXR2, PPM1H, MTMR12, KRT18, DOCK7, ELMO2, SMTNL2, MYCBP2, CTNND1, NUMA1, RERE, RALGAPA2, SPEG, FLNC, ANKRD34A, SRRM2, NEFL, IL31RA, RAB30, ARVCF, AGO2, ITSN2, CYFIP1, PALS1, STARD13, ACTC1, SDC4, SLK, NT5C, CRIM1, SENP2, ADCY6, PPL, CBARP, CTNNA2, PTK2B, HIPK2, CARHSP1, HNRNPK, MYO1C, ACTA1, WDR44, FLNB, PIK3R1, SH3PXD2A, RAP1GAP, AHNAK2, HP1BP3, FAM13A, EPHA5, EPHA3, OCLN, PTPN3, ARHGAP45, SYT17, NECTIN3, HIPK1, SLC4A2, NIBAN1, GPATCH8, ARHGAP28, CFL2, ANKRD33B, SLC1A5, VIPAS39, NOL11, TARS1, CDK1, LYN, HNRNPA1, SCN9A, GOLGA3, TVP23B, DLGAP4, APP, EPHB1, IFNGR1, CDC25C, TJAP1, MAST3, ATP1A1, AKAP12, SKIC2, RIOK2, STXBP5, FRMD4A, GSK3B, CNOT12, GPRC5A, TSC2, OSBPL7, PLEKHA7, LLGL1, BRAF, RTKN, ARAP1, ADAM22, MACC1, MAGI3, ALG3, ZNF511, ATIC, HDAC7, ERBB2, CYFIP2, BAD, DENND2A, SACK1H, ERC1, SETD1A, TMEM213, CD46, ERP29, FMNL1, SRC, INPPL1, RAB11FIP1, TRAF7, LIMA1, ENO1, ENO3, CLDN1, ZC3HC1, MYO18A, NUMBL, KCNJ8, KIFC3, RBM15, PDCD4, STK11, CDK12, ITPRID2, CFL1, ABCC4, SPACDR, RAB2A, TYK2, RBM14, RAPGEF1, GOT2, DNAJC2, HSPD1, PFKP, NEK1, MYO10, OXR1, PARD3B, ZNF292, MTFR1L, PGAM1, PRKCD, PEA15, GTF2F1, FADD, MAGI1, PDPK1, GTF3C2, RWDD2B, ITGB1, APBA2, ARFIP1, CNGA3, FRK, LIMS1, SLC9A1, WASHC5, TMEM40, TRIP10, SLC39A10, NCOA7, SNX17, ABCC1, PHKA2, CLK1, CCP110, RIMS2, FMNL2, TGM2, EPHA4, ROBO3, CLASP2, EMG1, PPDPF, DLD, SLC38A2, PABPC1L, SUN2, RAPGEF5, NPHP3, GIPC1, FYN, AKT1S1, CCM2, MTA2, MPST, ATG9A, NECTIN2, TJP2, HDAC4, PIMREG, ZMYM4, EHD1, PABPC3, EHBP1L1, TXNRD1, WARS1, APLP2, TNK2, MAPK3, ARHGEF5, SLC4A10, KIRREL1, WDR77, SH3BGRL3, PABPC1, ARHGEF18, ARHGAP21, CLIP1, PITPNM3, EPB41L1, PARD3, TRAPPC14, PRRT3, CSRP1, CIT, UBR4, C5orf15, POTEF, PPFIBP1, BRD1, TKT, COL19A1, YES1, EIF3B, RPS10, RALBP1, ARF4, GTF3C1, TTC14, MTSS2, TTLL7, MAP3K2, TTN, SOWAHD, MAP7D1, SIK3, KCNJ16, ZZEF1, PLEKHA2, CTNNA1, SPAG9, ANKS1A, CDK14, PHLDB2, DNAJC5, PHACTR2, PRKAR2B, KIF26B, YWHAE, ABLIM3, IL6ST, FOXO3, GTF2I, TFRC, EIF4ENIF1, STK3, JPT1, MLH1, WWC1, PDCD6IP, SPG11, CAV1, YAP1, PGAM4, PRKAR2A, PIK3R2, DBI, LDHB, HNRNPA1L2, CTNND2, SPTBN1, EPHA8, MIB2, DISP2, SLC34A2, PABPC4, EXOC4, LHCGR, INSR, ENO2, RABEP1, RAB11FIP4
Column: supp_gad.305292.117_Supplemental_Tables_10_11_DAVID.xlsx-Supp_Table_10-DAVID_Gene_Lists-Supplementary_Table_10_DAVID_Gene_Lists
Caption: Supplemental Material

Paper: PMC5733498
